Paper: PMC13658808
Gene lists read by software from the paper's tables and supplementary files (Rummagene). Names were converted to human gene symbols, whatever the organism studied; row order is not kept.

Column: 41467_2026_77097_MOESM3_ESM.xlsx-Supplementary_Data_4-Supplementary_Data_4_-_Univariable_Mendelian_randomization_analysis_at_mean_age_12_years_in_HOLBAEK_study; 41467_2026_77097_MOESM3_ESM.xlsx-Supplementary_Data_5-Supplementary_Data_5_-_MR-PRESSO_results_for_summary_level_proteomic_datasets
Genes (18): PGK1, FGA, IGFBP1, FAH, CFH, APOD, AFM, PROS1, INHBC, PON3, PRAP1, S100A8, IGFBP2, CRP, PRG4, LCP1, F9, NEURL1B

Column: 41467_2026_77097_MOESM3_ESM.xlsx-Supplementary_Data_5-Unnamed_5; 41467_2026_77097_MOESM3_ESM.xlsx-Supplementary_Data_21-Unnamed_8
Genes (19): SERPINC1, NOTCH3, KIT, CST6, CHIT1, CPA4, CBLN4, SERPING1, PSG1, ENDOU, IL15RA, ANGPTL3, CYTL1, CD300LG, DSG4, MYOM3, SPINK8, MIA, FABP9

Column: 41467_2026_77097_MOESM3_ESM.xlsx-Supplementary_Data_5-Unnamed_10; 41467_2026_77097_MOESM3_ESM.xlsx-Supplementary_Data_15-Unnamed_1
Genes (5): AGR3, HSPB6, CST6, MYOM2, MYL3

Column: 41467_2026_77097_MOESM3_ESM.xlsx-Supplementary_Data_20-Supplementary_Data_20_-_Proteomic_Mendelian_randomization_HOLBAEK_proteins; 41467_2026_77097_MOESM3_ESM.xlsx-Supplementary_Data_20-Unnamed_8
Genes (5): CFH, FGA, PON3, INHBC, CRP

Column: 41467_2026_77097_MOESM3_ESM.xlsx-Supplementary_Data_26-Supplementary_Data_26_-_Proteomic_Mendelian_randomization_colocalization_ALSPAC_proteins; 41467_2026_77097_MOESM3_ESM.xlsx-Supplementary_Data_26-Unnamed_9
Genes (7): MMP10, CCL7, CD6, DNER, TNFRSF11B, MMP1, TNFSF11
